Paper: PMC9504985
Gene lists read by software from the paper's tables and supplementary files (Rummagene). Names were converted to human gene symbols, whatever the organism studied; row order is not kept.

Column: pharmaceuticals-15-01050.nxml--Kinase
Caption: dose concentration of 10 μM and % inhibition was determined against each corresponding kinase (**Table 2**)  % enzyme inhibition (relative to DMSO controls) of compound 4a in a single-dose duplicate mode assay at a concentration of 10 µM against 45 kinasesJAK1JNK1KDR/VEGFR2LCKLRRK2MARK1MEK1OSR1/OXSR1P38a/MAPK14PAK1PDGFRaRAF1RETROCK1ROCK2ROS/ROS1STK39/STLK3SYKTAK1TIE2/TEKTLK1TRKA
Genes (13): BTK, FLT3, CSF1R, AKT1, ABL1, TNK2, DAPK1, DDR1, IGF1R, BRAF, CLK1, CHEK1, FGFR1

Column: pharmaceuticals-15-01050.nxml--Kinase_1
Genes (14): TLK1, MAPK8, LRRK2, JAK1, NTRK1, MAP2K1, RET, RAF1, SYK, ROCK2, ROCK1, PAK1, LCK, MARK1
